Source: Rummagene, which extracts columns of genes from supplementary tables. Genes are given as human symbols even where the study used another organism, and not in the table's order.

Genes (7): IL6, IL18, CXCL10, SELE, CCL2, IL10, CCL5
Column: cells-08-01284.nxml--Unnamed_0

Paper: PMC6830075
